Paper: PMC12955867
Gene lists read by software from the paper's tables and supplementary files (Rummagene). Names were converted to human gene symbols, whatever the organism studied; row order is not kept.

Column: ADVS-13-e11052-s004.xlsx-Sheet1-Unnamed_23
Genes (529): ABCA1, ABCA3, ABCA4, ABCA8, ABCC3, ABCG1, ABTB3, ACHE, ACKR2, ACOT1, ACP6, ADAMTS13, ADGRA2, ADGRB3, ADGRF1, ADGRF5, ADSS1, AGBL4, AGR2, AHNAK2, AKR1E2, ALDH3A1, ALDH3A2, AMACR, AMIGO1, AMIGO2, ANGPT4, ANGPTL4, ANKRD36C, ANXA2R, ARFGEF3, ARHGEF37, ARHGEF38, ARMH1, ARPP21, ARRDC3, ATP10A, ATP5F1D, ATP9A, AVPR1B, AWAT2, B3GALT1, B4GALNT3, BAMBI, BCL6, BDNF, BMP3, BMPR1B, BSN, C12orf57, C17orf113, C1QTNF3, C1S, C5, C9orf152, CABLES1, CACNA2D2, CADM2, CADM4, CADPS2, CAMK2B, CAMK2N1, CAPN8, CARNS1, CATSPERG, CBLN2, CC2D2B, CCDC141, CCDC146, CCDC180, CCN2, CCNG2, CD160, CDH12, CDHR2, CDK14, CDK19, CDKL3, CDYL2, CELSR2, CELSR3, CEMIP, CGNL1, CHD5, CHRFAM7A, CHRM3, CIDEC, CITED4, CLCN1, CLDN1, CLU, CLVS1, CMTM8, CNIH2, COBLL1, COL21A1, COL2A1, COL3A1, COLEC10, COX20, COX8A, CRABP1, CREB3L1, CSGALNACT1, CSPG5, CSRNP3, CTSF, CTSK, CYBB, CYFIP2, CYGB, CYP2D6, DACH1, DACT1, DAPK2, DEGS2, DENND1B, DENND6B, DNAH1, DNAH10, DNAH7, DNAH8, DNAJC12, DNALI1, DNM3, DPP4, DRC12, DSC2, DUSP6, DYNLT3, EBF2, EBLN2, EDEM1, EFNA1, EML5, EML6, ENDOG, EPHA10, EPHA7, EPHB3, EPO, ERCC5, ETNK1, EVA1B, F2R, F2RL1, F8A2, FABP4, FAM110C, FAM131B, FAM174B, FAM20A, FAM24B, FBLN7, FBXO15, FCGBP, FCGR1A, FCGR2A, FCGR2C, FFAR4, FLG, FMO4, FN1, FOXA1, FRAT1, FRY, FSCN2, FSTL4, FZD4, GABBR2, GALC, GALR3, GATA2, GBA2, GBP4, GBP7, GDF15, GET4, GGT7, GJA5, GLP2R, GNA14, GPHRB, GPR35, GPS2, GRID2, GRIK2, GRIN3A, GTF2IRD2, GTF2IRD2B, H4C8, HAPLN1, HECW2, HES1, HFE, HIVEP2, HLCS, HLF, HMCN1, HOXA10, HOXA13, HOXB13, HPGD, HRCT1, HS3ST5, HSPA6, HSPG2, IFITM1, IGF2BP1, IGSF9B, IQGAP2, ITGA1, ITGA10, ITGB8, ITPR1, JAKMIP2, KANK3, KAT2B, KBTBD7, KCNB1, KCNC3, KCND2, KCNE3, KCNE4, KCNJ3, KCNK15, KCNN4, KCNT2, KCNV1, KIAA1210, KIF5C, KLHDC8B, KLHDC9, KLHL41, KRT20, KRT4, LANCL3, LGR5, LINGO2, LIPT2, LMO4, LMTK1, LONRF2, LOX, LOXL4, LPAR3, LRATD1, LRMDA, LRP11, LRRC31, LRRC8E, LTB, LYPD5, LYRM9, MACROD2, MAL2, MAML3, MANSC1, MANSC4, MAP1LC3A, MAP6D1, MAPK8IP2, MAPT, MIF, MMP1, MMP10, MMP13, MMP23B, MMP3, MS4A7, MTMR3, MUC12, MUC16, MUC3A, MUC5B, MUC6, MX2, MYH15, MYH7B, MYLIP, MYO15B, MYO1D, MYO1G, NALCN, NBEA, NCMAP, NDFIP1, NEBL, NFATC2, NFKBIZ, NICOL1, NKPD1, NLRP3, NMNAT2, NNMT, NOS1, NOXA1, NPAS3, NPR2, NPTX1, NPY1R, NPY2R, NR1D1, NR2F1, NTN4, NTRK2, NTS, NTSR1, NUDT3, NWD1, ONECUT3, OSBPL10, OSTN, P2RY1, PAPSS2, PARL, PCDH1, PCDH15, PCDHA1, PCDHA13, PCDHA3, PCDHB11, PCDHB12, PCDHB13, PCDHB14, PCDHB7, PCDHB8, PCDHB9, PCDHGA1, PCDHGA4, PCSK1N, PDE10A, PDF, PDGFB, PDK4, PDXP, PEG3, PEX11G, PEX5L, PHACTR3, PHOSPHO2, PIEZO2, PIK3R3, PJVK, PKHD1, PKHD1L1, PKIB, PLA1A, PLA2G7, PLAC9, PLCH2, PLD1, PLEKHB1, PLEKHH2, PLG, PLIN4, PLPP3, PLXNC1, PNMA1, PNMA2, POU5F1B, PPL, PPM1H, PPM1M, PPP1R1B, PPP2R5A, PROKR1, PRR36, PRSS35, PSD, PTGER4, PTPRD, RAB24, RAB26, RALGDS, RASD1, RBM4, RBP4, RBPMS, REG4, RELN, RGL4, RGS4, RHBDL1, RHOJ, RHOU, RIMKLA, RIMS4, RIPOR2, RIPPLY3, RNASEL, RNF125, RNF145, RPS21, RPS6KA6, RTEL1, S100A6, S100P, SATB1, SBK1, SCARA5, SCART1, SCIN, SCN2A, SCN9A, SDC2, SELENOP, SEMA3D, SEMA3F, SEMA3G, SFMBT2, SGCD, SH2D1A, SHC2, SHC4, SIPA1L2, SLAIN1, SLC12A2, SLC14A1, SLC15A1, SLC1A1, SLC22A23, SLC26A5, SLC2A10, SLC2A12, SLC35F2, SLC38A11, SLC40A1, SLC4A11, SLC8A1, SMAD6, SMAD9, SMIM10L2A, SMIM14, SMIM3, SNED1, SNTB1, SPARC, SPDYE16, SPIN3, SPRY1, SPRY4, SPTBN4, SPTSSB, SRGAP3, SRXN1, SSTR5, ST6GAL1, ST6GALNAC2, STAG3, STK32B, SYT11, TATDN2, TBX4, TBXAS1, TC2N, TCF7L2, TCN1, TCP11L2, TDRD6, TENM1, TENM4, TENT5C, TFEC, TFF3, THNSL2, THSD7A, TIGD3, TLE4, TLL1, TM7SF2, TMEM170B, TMEM200C, TMEM238, TMEM45B, TMPRSS2, TMTC1, TMX4, TNFRSF21, TNFSF4, TNRC18, TNXB, TP53INP1, TP73, TPGS1, TPO, TRIM2, TRIM71, TRIM9, TSPAN8, TSPEAR, TSPOAP1, TTC19, TTC3, TTC6, TTN, TXNDC5, TXNIP, UBE2QL1, UNC13B, UNC5C, UNC80, UTS2B, VAMP2, VAV3, WAS, WBP1, XK, YPEL2, YPEL3, ZDHHC17, ZFP3, ZG16B, ZIK1, ZNF248, ZNF345, ZNF415, ZNF503, ZNF517, ZNF528, ZNF596, ZNF607, ZNF610, ZNF69, ZNF704, ZNF880, ZPLD1, ZSWIM5, ZYX

Column: ADVS-13-e11052-s004.xlsx-Sheet1-Unnamed_31
Genes (467): AADAT, ABCC9, ACOT11, ACP7, ACTA2, ADAM8, ADAMTS12, ADAMTS14, ADAMTS16, ADAMTS3, ADAMTS6, ADAMTSL5, ADAP1, ADCY1, ADCY7, ADD2, ADGRF4, ADGRG1, AFAP1L2, AKR1C1, ALOXE3, AMOT, ANKRD1, ANKRD22, ANKRD33B, ANXA3, AP1M2, APOL1, AR, ARAP2, ARC, ARHGAP22, ARHGDIB, ARHGEF40, ARL14, ARSI, ATP10D, ATP2C2, AXIN2, B4GALNT1, BCHE, BCL11A, BCL2A1, BEND6, BEST3, BIRC3, BLACAT1, BNC1, BOLA2B, BSPRY, C3, C3orf52, C6orf132, CA9, CACNG8, CALB1, CARD6, CASP4, CCBE1, CCDC122, CCDC68, CCDC69, CCDC80, CCIN, CD274, CD33, CD34, CD70, CDA, CDC26, CDH6, CDKN1A, CEP162, CEP295NL, CFAP54, CGAS, CGN, CHAC2, CHRDL1, CLDN11, CLDN14, CLDN7, CLEC2B, CLMN, CMKLR2, CNN3, CNTN1, CNTNAP2, COL16A1, COL17A1, COL9A1, COX7B2, CPA4, CPA6, CPEB1, CPED1, CPNE8, CRISPLD2, CRYBG2, CSF1, CSF2, CSPG4, CST1, CST4, CST6, CTH, CTSS, CTSW, CUZD1, CXCL1, CXCL2, CXCL3, CXCL5, CXCL6, CXCL8, CXCR4, CYB5R2, CYP1B1, CYP24A1, CYP26B1, CYP2J2, CYTH4, DAPP1, DAW1, DENND2D, DHRS9, DLX2, DSE, DYSF, EDN1, EFEMP1, EFHD2, EPAS1, EPB41L3, EPCAM, EPGN, EPHA3, EPHB2, EPN3, ERVMER34-1, ESM1, ESRP1, EYA1, F3, FA2H, FABP6, FAS, FAT3, FBXO27, FBXO48, FCMR, FGF1, FGF13, FGF5, FHL1, FIGN, FKBP1C, FLRT2, FMNL1, FRAS1, FRMD4A, FSIP2, FUT3, G0S2, GAL, GALNT12, GALNT14, GBP1, GCNA, GCNT3, GCSAM, GJA3, GJB2, GJB3, GKN2, GLIPR1, GPC5, GPR63, GPR68, GPRC5B, GREM1, GRHL3, GXYLT2, H1-4, H2AC12, H2BC13, H2BC14, H3C3, H3C7, H4C1, H4C2, H4C3, HBEGF, HCLS1, HEG1, HERC5, HKDC1, HMOX1, HNF4G, HOXA7, HOXB4, HOXB9, HOXC4, HOXC8, HPSE, HSH2D, HSPB1, HSPB8, HTR1D, HTR7, ID1, ID3, IER3, IFFO1, IFI16, IFI44, IFNLR1, IGDCC4, IGFBP3, IGSF3, IGSF9, IKBKE, IL12A, IL13RA2, IL1B, IL1R1, IL22RA1, IL23A, IL24, IL32, IL33, IL33R, IL4I1, IL6, IL6ST, IL7R, INHBA, IQCJ, JDP2, JPH1, JUNB, KDF1, KIAA1755, KIF21A, KIFC3, KLK6, KLRG2, KRT34, KRT7, KRT81, KRT86, KRTAP2-3, KRTAP4-9, KSR1, KYNU, L1CAM, LACC1, LAD1, LAMB3, LARGE2, LCN2, LHX1, LOXL3, LPAR4, LPXN, LRAT, LRIG1, LRIG3, LRRC15, LRRC38, LRRIQ3, LYPD1, MACC1, MAGEA6, MAP7D2, MAP7D3, MATN2, MB, MCOLN3, MDFI, METRNL, MFSD2A, MGAT5B, MIX23, MLKL, MLLT11, MME, MMP14, MN1, MND1, MNS1, MPP4, MRPS24, MT2A, MTMR11, MTSS1, MYO5B, MYPN, NAPRT, NAV3, NCF2, NCKAP5, NETO1, NETO2, NEURL1, NEXN, NFATC1, NFKBIA, NFKBID, NKD1, NKX3-1, NLGN1, NLRP10, NOG, NPIPB4, NRK, NRP2, NUAK2, NUDT11, NXPH4, OVOL1, P3H2, PADI4, PALM3, PAQR5, PARP8, PCDH10, PCOLCE2, PDCD1LG2, PDE2A, PDLIM2, PF4, PGCKA1, PI3, PID1, PIK3AP1, PIK3CD, PINX1, PITPNM3, PLA2G4C, PLAT, PLAU, PLCG2, PLEK2, PLEKHF1, PLEKHG6, PODXL, POF1B, POPDC3, POU2F2, PPP2R2C, PROSER2, PRSS22, PRSS8, PTAFR, RAB3B, RAB3IL1, RAB42, RAET1L, RASEF, RASGRP3, RELL1, RFLNB, RFTN1, RGS7BP, RNF152, RNF223, ROBO4, RP1L1, RTL3, RTN4RL1, RTN4RL2, RUNX2, S100A9, S1PR1, SAMSN1, SBNO2, SCEL, SCUBE3, SELPLG, SEMA3E, SEMA7A, SERPINB2, SERPINE1, SETD9, SFR1, SH2D2A, SH2D4A, SH3BP1, SH3RF2, SHANK1, SHH, SHISAL1, SIRPB1, SIRPB2, SKAP1, SLC16A2, SLC16A6, SLC16A7, SLITRK4, SMCO2, SMIM30, SNAI2, SNCB, SOCS1, SOCS2, SRGN, SRPX, ST14, ST8SIA4, STAC, STEAP1, STOX2, STRA6, STX11, SUN3, SUSD4, SYK, SYNPO, TACSTD2, TAF4B, TCP11, TENT5A, TENT5B, TFPI2, TGFB2, TGFBI, TGM2, THBS1, THSD1, TIE1, TINAGL1, TIPIN, TM4SF19, TMEM171, TMEM40, TNC, TNFAIP3, TNFRSF9, TNNI1, TNS1, TPD52L1, TPM1, TRAF1, TRAF3IP2, TRIM47, TRIM6, TRPV3, TUBA3D, UAP1, UNC13D, USP43, VCAN, VGLL3, VNN1, VTCN1, WNT10A, WT1, WWC1, ZEB2, ZFP36, ZNF285, ZNF385D, ZNF516, ZNF697, ZNF703, ZNF823
